Source: Rummagene, which extracts columns of genes from supplementary tables. Genes are given as human symbols even where the study used another organism, and not in the table's order.

Genes (2020): A2M, A2ML1, A4GNT, AASDHPPT, ABCA13, ABCA8, ABCB6, ABCC9, ABCG2, ABCG4, ABI3BP, ABTB3, ACAN, ACAT1, ACD, ACE, ACE2, ACHE, ACKR1, ACKR3, ACP5, ACP6, ACP7, ACTA1, ACTBL2, ACTC1, ACTRT3, ACVRL1, ADAM23, ADAM33, ADAMTS18, ADAMTS7, ADAMTS9, ADCK2, ADCY4, ADCY5, ADCYAP1R1, ADGRA2, ADGRB3, ADGRF5, ADGRG4, ADGRL2, ADGRL3, ADGRL4, ADH1C, ADIRF, ADNP2, ADPRS, ADRA1D, ADRA2A, ADRB2, AEN, AFAP1L1, AFF2, AFG2B, AGBL4, AHNAK, AHRR, AIM2, AIRE, AJAP1, AKAP12, AKAP13, AKAP3, AKAP5, AKR1C1, AKR1C2, AKR1C3, AKR1E2, AKT1, ALB, ALDH4A1, ALOX15B, ALPI, AMBP, AMIGO2, AMOTL1, AMPH, ANGPT1, ANGPT4, ANK2, ANKDD1B, ANKRD34B, ANKRD37, ANO2, ANPEP, ANTXR1, ANXA1, ANXA6, AOC3, AP3B2, APBB1, APC, APLNR, APOBEC3G, APOBEC3H, APOC1, APOC2, APOD, APOH, APOM, AQP1, AQP10, ARB2A, ARF3, ARHGAP20, ARHGAP23, ARHGAP28, ARHGAP31, ARHGAP6, ARHGEF11, ARHGEF15, ARHGEF17, ARHGEF33, ARHGEF4, ARK2N, ARL13B, ARL6IP6, ARMC10, ARMCX1, ARPC5L, ARPP19, ARRB1, ARRDC1, ASAH2, ASAP1, ASB7, ASB9, ASCL1, ASH1L, ATAD1, ATF5, ATG101, ATG16L1, ATMIN, ATP13A5, ATP2B1, ATP2B4, ATP6V0A1, ATP7A, ATP8B2, ATP8B3, ATPAF2, ATRNL1, AUNIP, AVPR2, BANK1, BATF2, BAX, BBC3, BBS1, BCAS3, BCAT2, BCL2L11, BDKRB2, BDNF, BEND6, BEST4, BICC1, BIN1, BLACAT1, BMAL1, BMAL2, BMP5, BMP6, BMX, BNC2, BOC, BPTF, BRME1, BST2, BTBD2, BTBD9, BTG3, BTNL8, BUB3, BYSL, BZW1, C11orf58, C12orf56, C1GALT1C1L, C1QB, C1QC, C1QTNF2, C1QTNF3, C1QTNF7, C1RL, C1orf52, C2CD4B, C2CD4C, C3orf62, C3orf70, C6orf58, CA1, CA10, CA14, CA4, CAAP1, CABYR, CACNA1A, CACNA1B, CACNA1C, CACNA1G, CACNA1H, CACNA1I, CACNB2, CADM4, CADPS, CALB2, CALCRL, CALHM2, CAMK1D, CAMK2N2, CAMKV, CAND2, CAPN6, CAPRIN2, CARNS1, CASC3, CASKIN2, CASR, CBFB, CBLB, CBLN2, CBX8, CC2D2A, CCAR2, CCDC102B, CCDC136, CCDC144A, CCDC178, CCDC181, CCDC3, CCDC51, CCDC8, CCDC80, CCDC85A, CCL14, CCL18, CCL5, CCN2, CCN6, CCNH, CCNJ, CCNO, CCNP, CCR10, CCSAP, CCT2, CCT4, CCT7, CCT8, CD109, CD163L1, CD1C, CD207, CD248, CD274, CD300E, CD320, CD34, CD47, CD5, CD72, CD74, CD8A, CD93, CDA, CDC25A, CDC34, CDCA4, CDCP1, CDH13, CDH23, CDH26, CDH5, CDH6, CDH9, CDHR2, CDK5, CDK5R2, CDK7, CDKL1, CDKL5, CDT1, CDYL2, CEACAM20, CEACAM5, CEL, CENPH, CENPN, CENPU, CEP126, CERK, CFAP298, CGA, CGNL1, CH25H, CHAF1B, CHGB, CHIC1, CHL1, CHMP5, CHRDL1, CHRM3, CHRNA5, CHRNB2, CHST2, CIAO2B, CIAPIN1, CIDEC, CIMAP1B, CKLF, CKLF-CMTM1, CKMT2, CLCA4, CLDN11, CLEC3B, CLMP, CLPP, CLPX, CLTA, CMPK2, CMTR2, CNGB3, CNN2, CNOT10, CNOT7, CNP, CNPY2, CNPY4, CNR1, CNR2, CNRIP1, CNTFR, CNTN4, CNTNAP1, CNTNAP3, CNTNAP3B, COL12A1, COL14A1, COL15A1, COL16A1, COL21A1, COL22A1, COL23A1, COL24A1, COL3A1, COL4A1, COL4A5, COL4A6, COL5A1, COL6A1, COL6A2, COL6A3, COL6A5, COL7A1, COL9A1, COL9A3, COLEC12, COMP, COPS2, COQ2, CORO2B, CP, CPAMD8, CPED1, CPLANE1, CPNE8, CPOX, CPQ, CPSF4, CPT1A, CR1, CR2, CRABP1, CRABP2, CRACR2A, CREB3L2, CRIP2, CRISP2, CRISPLD1, CRMP1, CRP, CRTAM, CRTC3, CRYM, CSAG1, CSGALNACT1, CSMD2, CSNK2A2, CSPG4, CSRNP2, CSRNP3, CTAG2, CTAGE9, CTCFL, CTNNAL1, CTNND2, CTRL, CTSC, CTSD, CTSF, CTSK, CTTNBP2, CTXN1, CUBN, CXCL10, CXCL11, CXCL14, CXCL5, CXCL9, CXCR4, CXXC4, CYB5R2, CYBRD1, CYGB, CYP17A1, CYP1A1, CYP27C1, CYP2B6, CYP2C8, CYP2E1, CYP2W1, CYP4F12, CYSRT1, CYTH3, CYTL1, DAAM2, DAB1, DAB2, DACH2, DAGLA, DAPK2, DAZAP1, DBH, DCC, DCHS1, DCHS2, DCLK1, DCN, DCPH1, DCTD, DCX, DCXR, DDB2, DDIT4L, DDR2, DDX20, DDX47, DEFA5, DENND2C, DENR, DES, DHODH, DHRS2, DHX58, DIDO1, DIMT1, DIO1, DIP2C, DIPK2B, DISC1, DISP1, DLC1, DLGAP1, DLGAP3, DLL1, DLL4, DMKN, DNAAF11, DNAAF3, DNAH7, DNAJA1, DNAJC12, DNAJC17, DNAJC25, DNHD1, DNM1, DNM3, DNTTIP1, DOCK3, DOCK6, DOK5, DOK6, DPCD, DPEP1, DPP7, DPT, DPY19L2, DPYS, DPYSL3, DRC5, DRD2, DRGX, DST, DTNA, DTYMK, DUT, DYNC1I1, DYNC2H1, DYNC2I2, DYSF, E2F7, EBF1, EBF2, EBNA1BP2, ECM2, EDA2R, EDARADD, EDIL3, EDN3, EDNRB, EFEMP1, EFEMP2, EGFLAM, EHD2, EHD3, EIF2S1, EIF3M, EIF4A3, EIF5A, EIF5AL1, ELAVL2, ELF4, ELN, ELOVL3, ELP6, EMC6, EMCN, EMID1, EML1, ENAH, ENG, ENKD1, ENOX2, ENPP5, ENPP6, ENTPD1, ENTPD3, ENTR1, ENTREP2, EP300, EPAS1, EPHA2, EPHA3, EPHX1, EPS15L1, EPSTI1, ERC1, ERG, ERH, ERI1, ERICH2, ERICH3, ERO1A, ERO1B, ERRFI1, ETNPPL, ETV7, EVC, EVC2, EXOC3L2, EXOSC2, EXOSC3, EXOSC6, EXOSC7, EXOSC8, EXOSC9, EXT1, EYA4, EZR, F13A1, F2RL2, F5, FABP4, FADS2, FADS6, FAM110B, FAM110D, FAM117A, FAM13C, FAM162B, FAM169A, FAM184A, FAM216B, FAM3C, FANCG, FAS, FASLG, FAT2, FAT4, FBLN1, FBLN2, FBLN5, FBN1, FBN2, FBXL13, FBXL16, FBXL7, FBXO22, FBXO5, FCER1A, FCGBP, FCGR3A, FCRL1, FCRLA, FDXR, FER1L6, FEZ1, FGB, FGD5, FGF10, FGF12, FGF18, FGF19, FGF2, FGF7, FGFR1, FGG, FGL1, FHL1, FIBIN, FILIP1, FKBP4, FLG, FLRT2, FLT1, FLT4, FMNL3, FOLH1, FOSL1, FOXD4, FOXF1, FOXF2, FOXS1, FPGS, FREM1, FRMD4A, FRMD5, FRS3, FRY, FRZB, FSTL1, FUZ, FXYD5, FZD1, FZD10, GAB1, GABBR2, GABRE, GALNT13, GALNT15, GALNT16, GAREM2, GAS7, GASK1B, GAST, GATB, GBF1, GBP1, GBP4, GBP5, GBP6, GC, GCAT, GCH1, GCHFR, GCK, GCOM1, GDAP1, GDF10, GDF3, GDPD3, GFI1B, GFRA1, GIPC3, GJA1, GJA3, GJB1, GJB3, GJB4, GJB6, GJB7, GJC1, GLDN, GLI1, GLI3, GLIS1, GLIS3, GLOD4, GLS2, GLUD2, GLYATL2, GM2A, GNAI1, GNAI3, GNG11, GNL3L, GOLIM4, GOT1, GPER1, GPIHBP1, GPN1, GPN3, GPR143, GPR153, GPR176, GPR87, GPRASP1, GRB10, GREB1L, GRHPR, GRID1, GRID2, GRIK3, GRIN2A, GRK5, GSDMC, GSN, GSTM2, GSTM5, GSTO1, GTF2A2, GTF2B, GTF2F1, GUCA2A, GUCY1A2, GUCY2C, GYPC, GZMA, GZMB, GZMH, H2AC20, H2AX, H2AZ1, H2BC26, H4C8, HACD4, HADHA, HAGHL, HAMP, HAP1, HAPLN3, HAS1, HAS3, HAUS1, HAUS2, HAUS6, HAVCR1, HAVCR2, HBA1, HBA2, HBB, HBD, HDAC2, HECW2, HEG1, HENMT1, HERC1, HEY2, HGD, HGF, HHIP, HIF3A, HIGD1B, HIP1, HIVEP1, HLA-A, HLA-B, HLA-C, HLA-DMB, HLA-DPA1, HLA-DQA1, HLA-DQB1, HLA-DRA, HLA-DRB1, HLA-DRB5, HLA-E, HLA-F, HMCN2, HMG20B, HMGB2, HMGCLL1, HMGN5, HNRNPC, HNRNPDL, HNRNPLL, HORMAD1, HOXA2, HOXD1, HOXD10, HP, HPS3, HPX, HRC, HRCT1, HS3ST1, HS3ST5, HS6ST2, HSBP1L1, HSD17B6, HSPA12A, HSPA2, HSPB2, HSPB6, HSPB8, HSPG2, HTRA4, HUNK, HUWE1, HYCC1, ICAM2, ID3, IDO1, IER5L, IFI30, IFI35, IFI6, IFIH1, IFIT3, IFIT5, IFITM1, IFITM10, IFNG, IFT140, IFT38, IGDCC3, IGDCC4, IGF2, IGFBP5, IGFN1, IL11, IL13RA2, IL15RA, IL17A, IL1R1, IL24, IL32, IL34, IL36R, IL6, IL6R, IMPG2, ING2, INHBE, INPP5A, INPP5F, IPPK, IQSEC1, IQSEC2, IQSEC3, IRAG1, IRF1, IRF9, IRX6, ISCA2, ITGA7, ITGA8, ITGA9, ITGAE, ITGB3, ITIH1, ITIH3, ITIH4, ITPKC, ITPR1, ITPR3, ITPRID2, IYD, JAK1, JAKMIP1, JAM2, KANK2, KARS1, KATNAL2, KAZN, KCNAB1, KCNC4, KCND1, KCNF1, KCNG1, KCNH1, KCNH6, KCNIP2, KCNJ3, KCNJ6, KCNK10, KCNK3, KCNK5, KCNN1, KCNN3, KCNS1, KCNS2, KCNT1, KDR, KDSR, KIAA0319, KIAA1191, KIAA1549L, KIAA1671, KIF1B, KIF26A, KIF5A, KIF5C, KIF7, KIFAP3, KLC3, KLC4, KLF7, KLF8, KLHDC4, KLHL13, KLHL14, KLHL41, KLK11, KLK6, KLK7, KLK8, KLKB1, KLRC1, KLRK1, KRABD3, KREMEN2, KRR1, KRT1, KRT16, KRT18, KRT20, KRT5, KRT6A, KRT6B, KRT8, KRT80, KRT86, KSR1, L1CAM, LACTB, LAG3, LAMA1, LAMA4, LAMB4, LAMC1, LAMC2, LAMC3, LAP3, LAPTM4B, LCK, LCN10, LCNL1, LCT, LDB2, LDLRAD3, LEAP2, LEF1, LEFTY1, LEMD1, LFNG, LGALS2, LGI2, LHFPL3, LHX6, LINGO1, LINS1, LLPH, LMBR1, LMNB2, LMTK3, LMX1A, LOC102724971, LONP1, LPAR1, LPAR4, LPCAT2, LPL, LRCH2, LRFN5, LRG1, LRP1, LRP11, LRP4, LRRC15, LRRC17, LRRC19, LRRC42, LRRC61, LRRC70, LRRC8A, LRRC8D, LRRD1, LRRIQ3, LRRN1, LRRN4CL, LSAMP, LSR, LTA4H, LTBP1, LTBP3, LTBP4, LTF, LURAP1L, LUZP2, LY6D, LY6E, LYNX1, LYPD3, LYPLA2, LYRM1, LYST, M6PR, MAB21L3, MACROD2, MAEL, MAGEA9B, MAGEB2, MAGED1, MAGED4, MAGED4B, MALRD1, MAMDC2, MAMLD1, MAN1C1, MAP1A, MAP1B, MAP1LC3A, MAP7D3, MAPK10, MAPKAPK3, MARCHF5, MARK1, MATCAP2, MATN2, MB21D2, MBOAT2, MCAM, MCC, MCF2L, MCIDAS, MDFI, MDH1, MDK, MDM2, ME1, MEAF6, MECR, MED12, MED14, MED31, MEDAG, MEF2C, MEF2D, MEGF10, MEOX1, MEOX2, MEP1B, METRN, METTL5, MEX3D, MFAP4, MFAP5, MFSD12, MGA, MGAT3, MGLL, MIA, MICALL2, MIF, MINPP1, MIPOL1, MIS18A, MLC1, MMP10, MMP13, MMP19, MMP2, MMP23B, MMP3, MMRN1, MMRN2, MN1, MNAT1, MND1, MOCS1, MORC2, MORC4, MOV10L1, MPHOSPH6, MPV17L, MRGPRF, MRPL1, MRPL28, MRPL39, MRPL50, MRPS22, MS4A15, MSANTD3, MSRB3, MT1F, MT1X, MT2A, MTAP, MTCL2, MTF2, MTHFD2, MUC12, MUC16, MUC20, MUC3A, MUC5AC, MUSK, MYBPC1, MYCBPAP, MYCN, MYCT1, MYG1, MYH13, MYH2, MYH7B, MYL2, MYLK, MYO1A, MYO7B, MYOCD, MYOM1, MYOZ1, MYOZ3, MYRIP, MYT1, NAAA, NAALAD2, NAALADL1, NAE1, NANOS3, NAP1L4, NAV1, NAV3, NCKAP5, NDNF, NDP, NDRG1, NDST1, NDST4, NEB, NECAB1, NECAP2, NEDD1, NEFH, NEFM, NEGR1, NEK10, NELL1, NEMP2, NETO2, NEU1, NEURL1B, NEUROD2, NEUROG3, NFATC4, NGFR, NHSL2, NID1, NID2, NINL, NIP7, NIPBL, NKG7, NKIRAS1, NKX3-1, NKX3-2, NKX6-2, NLGN4X, NLGN4Y, NLRP6, NLRP7, NMI, NMNAT2, NMUR2, NOB1, NOC3L, NOL4L, NOMO3, NOTCH3, NOTCH4, NPAS3, NPNT, NPR1, NPR3, NRCAM, NRG1, NRIP2, NRK, NRP1, NRTN, NRXN3, NSG1, NTF3, NTMT1, NTRK2, NTS, NUAK1, NUB1, NUDCD1, NUDT2, NUDT4, NUP37, NUP54, NUTF2, NWD2, NXPE1, NYAP2, OARD1, OAS2, OBSCN, OGFOD1, OGN, OLFM1, OLFML1, OLFML2A, OLFML2B, OLFML3, OMD, OPHN1, OPRK1, ORM1, OSBP2, OTC, OTOP3, OXCT1, OXGR1, P2RX6, PA2G4, PABPC4L, PADI3, PAFAH1B3, PALLD, PALM2AKAP2, PALMD, PAMR1, PANO1, PAPLN, PAPPA, PAPPA2, PAQR4, PARD3B, PARM1, PARP3, PARP9, PBDC1, PBK, PBX1, PCBP3, PCBP4, PCDH12, PCDH17, PCDH18, PCDH19, PCDHA10, PCDHA11, PCDHA13, PCDHA3, PCDHA4, PCDHA5, PCDHA6, PCDHAC1, PCDHB11, PCDHB15, PCDHB16, PCDHB3, PCDHB4, PCDHB5, PCDHB6, PCDHGB1, PCDHGB5, PCDHGB6, PCDHGB7, PCED1B, PCLO, PCMT1, PCNA, PCOLCE, PCSK1, PCSK2, PCSK4, PCYT1B, PDE10A, PDE11A, PDE1A, PDE1C, PDE3A, PDE6A, PDE6D, PDE7B, PDE9A, PDGFRA, PDGFRB, PDK2, PDK4, PDLIM4, PDP2, PDXK, PDZD2, PEAK1, PEAR1, PF4, PFDN1, PFN1, PGR, PHACTR3, PHC1, PHEX, PHF19, PHGR1, PHLDA1, PHLDB1, PHYH, PI15, PI16, PID1, PIDD1, PIEZO2, PIGZ, PIH1D1, PIK3C2B, PIR, PIRT, PITPNC1, PKD1L1, PKM, PKMYT1, PKP1, PLA2G15, PLA2G2A, PLAAT1, PLAAT4, PLAC9, PLAGL1, PLAT, PLCB1, PLCE1, PLD1, PLD6, PLEKHA6, PLEKHD1, PLEKHF1, PLEKHG6, PLEKHH2, PLG, PLIN5, PLK2, PLK4, PLN, PLPP3, PLPPR4, PLRG1, PLTP, PLVAP, PLXDC1, PLXDC2, PLXNA2, PLXNA4, PLXND1, PMAIP1, PMPCA, PNMA2, PNMA3, POC1A, PODN, POLD1, POLR2D, POMGNT2, POU4F1, PPA1, PPFIA2, PPM1J, PPP1R12B, PPP1R13L, PPP1R14C, PPP1R14D, PPP2R2A, PPP4C, PPT1, PRAP1, PRDM2, PRDM5, PRELP, PREX2, PRICKLE1, PRICKLE2, PRKCG, PRKD1, PRKG1, PRKG2, PRMT1, PROSER2, PROZ, PRPH2, PRPS2, PRR4, PRRC2C, PRRG3, PRRX2, PRSS33, PRSS35, PRSS51, PRUNE2, PRXL2A, PSMA2, PSMA4, PSMB10, PSMB6, PSMB8, PSMB9, PSMD6, PSME1, PSME2, PSRC1, PTCH1, PTGDS, PTGER1, PTGFR, PTGS1, PTMA, PTN, PTPN5, PTPRB, PTPRG, PTPRM, PTPRN, PTPRT, PTRH1, PTTG1IP, PVR, PXDN, PXDNL, PYGO1, QRFPR, RAB13, RAB34, RAB36, RAB3IL1, RAB40A, RAD18, RAD51, RAG1, RAI2, RALYL, RAMP2, RANBP1, RANBP6, RAP1GDS1, RAPGEF4, RAPGEF5, RARB, RARRES1, RARS1, RASA3, RASA4, RASA4B, RASGRF1, RASGRF2, RASL11A, RASL12, RASSF2, RASSF8, RBCK1, RBMS3, RBMXL1, RBP2, RCAN2, RCC1, RCL1, RCN1, RCOR2, RECK, REEP1, REEP5, REG3A, REM1, RERG, REXO2, RFC2, RFC5, RFTN2, RFWD3, RGPD3, RGPD8, RGS5, RGS6, RGS7BP, RHOBTB1, RHOJ, RIMKLB, RIPPLY2, RLIG1, RMDN3, RNASEL, RNF150, ROBO1, ROBO2, ROBO4, ROCK2, RORA, ROS1, RPF1, RPL22L1, RPL35, RPP25L, RPS6KA2, RPS6KA3, RPUSD2, RPUSD4, RRAD, RRBP1, RRM2B, RSPH4A, RSPO4, RTCA, RTKN2, RUNDC3A, RUNDC3B, RUNX1T1, RUVBL2, RWDD2B, RWDD4, RXRG, RYR1, S100A11, S1PR1, SAA4, SAAL1, SACS, SALL2, SALL4, SAMD4A, SAP25, SARNP, SASH1, SCARA3, SCARA5, SCD5, SCEL, SCFD2, SCG2, SCG3, SCGN, SCHIP1, SCLY, SCML2, SCN11A, SCN2A, SCN2B, SCN3A, SCN3B, SCN4B, SCNN1B, SCO1, SCRG1, SCUBE2, SCUBE3, SCX, SDK1, SDK2, SDS, SEC14L2, SEC24D, SEC31A, SELP, SEMA3A, SEMA3E, SEMA4B, SEMA5A, SEMA5B, SEMA6A, SEMA6D, SERPINA1, SERPINA5, SERPINB1, SESN3, SET, SEZ6L, SFN, SFRP2, SFRP4, SFXN1, SGCE, SGIP1, SGPP1, SGSH, SGTA, SH3BP5, SH3GLB2, SH3PXD2A, SH3PXD2B, SH3RF3, SH3TC1, SH3TC2, SHANK3, SHB, SHC3, SHISA2, SHMT2, SHROOM4, SI, SIK1, SIPA1L2, SIRT1, SIX4, SKAP2, SLBP, SLC13A2, SLC15A1, SLC15A2, SLC16A2, SLC16A4, SLC16A9, SLC17A7, SLC18A1, SLC22A1, SLC22A17, SLC25A18, SLC25A28, SLC25A34, SLC25A47, SLC27A5, SLC29A3, SLC29A4, SLC2A4, SLC30A8, SLC31A2, SLC34A2, SLC35E2B, SLC35F1, SLC35F2, SLC36A1, SLC38A11, SLC38A2, SLC39A5, SLC39A6, SLC3A1, SLC4A1, SLC4A10, SLC51B, SLC5A1, SLC5A4, SLC5A5, SLC5A7, SLC5A9, SLC6A11, SLC6A19, SLC6A4, SLC6A8, SLC71A2, SLC7A10, SLC7A4, SLC7A8, SLC7A9, SLC9A1, SLC9A7, SLC9A9, SLCO1C1, SLCO2A1, SLCO4C1, SLF1, SLFN13, SLIT1, SLIT2, SLIT3, SMAD9, SMIM10, SMIM43, SMNDC1, SMOC2, SMU1, SNAI1, SNAP25, SNAPC3, SNCA, SNED1, SNX29, SNX31, SNX6, SOBP, SORCS2, SORL1, SOX18, SOX6, SOX7, SPA17, SPARCL1, SPIN2A, SPIN2B, SPINK4, SPINT2, SPIRE1, SPOCK3, SPON1, SPRR3, SPRY3, SPTB, SRSF3, SRSF7, SSBP2, SSH2, SSX2IP, ST6GALNAC3, ST8SIA2, STAB1, STAMBPL1, STARD8, STARD9, STAT1, STK32B, STK38, STMN1, STOML2, STON2, STRIP2, STXBP4, STXBP5L, SUPT16H, SURF6, SUSD4, SV2A, SVEP1, SVIL, SWAP70, SYCE2, SYNCRIP, SYNE3, SYNGAP1, SYNPO, SYNPO2, SYPL2, SYT11, SYT12, SYT3, SYT8, SYTL2, TAAR1, TACR1, TAF7, TAFA5, TAMALIN, TAP1, TAP2, TAPBP, TAS2R4, TAT, TBC1D3I, TBK1, TBPL1, TBX10, TBX18, TBX2, TCEA1, TCEAL3, TCEAL5, TCEAL7, TCF4, TCF7L1, TDO2, TDRD1, TDRD5, TEK, TEKT5, TENM1, TET1, TEX10, TEX11, TFAP2A, TFB1M, TFF3, TG, THBD, THG1L, THOC3, THOP1, THRAP3, THSD1, THSD7A, THSD7B, TIGAR, TIMP4, TINAG, TINCR, TKTL1, TLE4, TLE6, TLL1, TLR10, TM6SF2, TM7SF3, TMBIM6, TMC1, TMED6, TMEM107, TMEM117, TMEM119, TMEM132C, TMEM132E, TMEM151B, TMEM163, TMEM168, TMEM236, TMEM237, TMEM253, TMEM33, TMEM38B, TMEM40, TMEM41B, TMEM47, TMEM62, TMEM87A, TMEM94, TMPRSS15, TMSB10, TMSB15A, TMTC1, TMX1, TNFRSF10B, TNFRSF12A, TNFSF9, TNNC1, TNNT1, TNNT3, TNR, TNS1, TNS2, TNS4, TNXB, TOMM5, TONSL, TOR1A, TP63, TPCN1, TPPP3, TPST1, TRAFD1, TRAM2, TRHDE, TRIB2, TRIL, TRIM17, TRIM21, TRIM22, TRIM29, TRIM54, TRIM58, TRIM9, TRMO, TRPA1, TRPC4, TRPC6, TRPM6, TRPV3, TSC2, TSFM, TSPAN11, TSPAN18, TSPAN7, TSR1, TTBK1, TTC19, TTC28, TTC36, TTC39A, TTI2, TTLL11, TTN, TTPA, TUB, TUBA1B, TUBB2B, TUBB4A, TUSC3, TWIST2, TXLNB, TXNL1, TXNL4B, TYMP, TYW2, UBD, UBE2F, UBE2L6, UBE2N, UBE2S, UBR5, UCHL1, UCN2, UGCG, UHMK1, UHRF2, ULK4, UNC13A, UNC13C, UNC5A, UNC5B, UNC5C, UNC79, UNC80, UNC93A, USP1, USP18, USP43, USP9X, UTRN, UVRAG, VASH2, VCAN, VEZT, VGLL3, VIL1, VIPR2, VRK2, VSNL1, VSTM2L, VSTM4, VTN, VWA7, VWF, WARS1, WASF2, WDR18, WIF1, WIZ, WLS, WNK2, WNT11, WNT2B, WNT5A, WNT6, WRNIP1, WWTR1, XAF1, XCL2, XG, XKR4, XKRX, XPNPEP2, XRCC3, YARS2, YEATS4, YRDC, YWHAE, ZBTB10, ZBTB16, ZBTB20, ZC3H12B, ZCCHC4, ZDHHC15, ZDHHC9, ZEB1, ZEB2, ZFAT, ZFP57, ZFP69B, ZG16, ZG16B, ZHX2, ZMIZ1, ZMYND19, ZNF134, ZNF141, ZNF154, ZNF20, ZNF205, ZNF208, ZNF212, ZNF215, ZNF232, ZNF256, ZNF282, ZNF287, ZNF347, ZNF385D, ZNF416, ZNF418, ZNF419, ZNF423, ZNF429, ZNF439, ZNF469, ZNF470, ZNF48, ZNF492, ZNF512B, ZNF518B, ZNF521, ZNF530, ZNF536, ZNF541, ZNF544, ZNF549, ZNF551, ZNF595, ZNF605, ZNF630, ZNF649, ZNF660, ZNF675, ZNF676, ZNF683, ZNF70, ZNF736, ZNF770, ZNF772, ZNF773, ZNF813, ZNF827, ZNF841, ZNF846, ZNF853, ZNF880, ZP1, ZPLD1, ZSCAN12, ZUP1, ZXDA, ZXDB, ZYG11A
Column: 13059_2022_2828_MOESM6_ESM.xlsx-Sheet1-Table_S5_Differential_expression_of_responders_and_non-responders_in_an_anti-PD1_treated_gastric_cancer_cohort
Caption: Additional file 6: Table S5. Differential expression of responders and non-responders in an anti-PD1 treated gastric cancer cohort

Genes (10): APOA1, ATP4A, ATP4B, FABP1, FMOD, FUT9, MUC6, MUCL3, NBPF12, TFF1
Column: 13059_2022_2828_MOESM1_ESM.pdf-173-Unnamed_1018
Caption: tumor and matched non-malignant gastric tissue samples from 24 treatment-naive gastric cancer patients (Fig. **1**)  Additional file 1: Figure S1. Study design and processing, related to Fig 1. Figure S2. Stromal cells in gastric cancer and other cancer indications, related to figure 2. Figure S3. cNMF analysis and expression of ECM-related genes of fibroblast subtypes. Figure S4. Bulk and single-cell RNA-seq integration. Figure S5. Myeloid cluster abundance in malignant and non-malignant stomach. Figure S6. T cell clusters and marker genes, related to figure 5. Figure S7. Plasma cells in gastric cancer. Figure S8. Different communication models of cell clusters in normal stomach and gastric cancer. Figure S9. F13-CTHRC1 as a central hub for interaction in the gastric tumor microenvironment. Figure S10. Epithelial cells in malignant and non-malignant stomach samples. Figure S11. Volcano plot of all hazard ratios for every cell subtype deconvoluted from STAD TCGA cohort (methods). Cox regression with Wald test, significant subtypes in red (p <= 0.05). Figure S12. Cellular origin of response and non-response genes to cancer immunotherapy, related to Fig. 8. Figure S13. Expression of Wnt and Notch signaling genes in major cell types. Figure S14. CIBERSORTx performance on major and minor cell subtypes

Genes (7): ANTXR1, FZD1, FZD4, FZD5, FZD6, LGR4, PTPRK
Column: 13059_2022_2828_MOESM1_ESM.pdf-177-Unnamed_2

Paper: PMC9773611 (part 3 of 3)
